Source: Rummagene, which extracts columns of genes from supplementary tables. Genes are given as human symbols even where the study used another organism, and not in the table's order.

Genes (5): GAA, GANAB, GBA1, GBA2, GUSB
Column: FEBS-286-584.nxml--Enzyme
Caption: 9550 μm, GANAB (IC50 = 4700 μm) and GUSB (IC50 = 6470 μm) (Table **3**)  In vivo inhibition of CBE or CP towards glycosidases in zebrafish larvae. Apparent IC50 values (μm) were derived from measurements from lysates made with n = 48 individuals. Enz. assay, enzymatic assay; ABP, activity‐based probes detection; –, value cannot be calculated (no inhibition at the tested concentrations)Enz. assayGBAGBA2GAAGANABGUSB

Paper: PMC6850446
